Source: Rummagene, which extracts columns of genes from supplementary tables. Genes are given as human symbols even where the study used another organism, and not in the table's order.

Genes (35): DLX5, DLX6, NFIA, HIVEP3, TBPL1, NFE2L2, KLF17, SIX4, HIC1, TP63, FOXE1, ARID2, PRDM6, HOXD12, CEBPG, ETS1, SPDEF, POU6F2, IRF4, ZFP64, SOX2, BCL6B, ZSCAN1, GRHL2, PAX6, DMRT2, BHLHE22, OTX1, ZFPM2, ATOH8, VENTX, VDR, BHLHE41, SNAI1, FLI1
Column: 41598_2022_20232_MOESM7_ESM.xlsx-Supplemental_file_6_global_leve-Unnamed_2
Caption: master regulator TFs at the global and community levels are listed in Supplementary Tables **S6**  Supplementary Information 7

Genes (23): ELK3, OTX1, PITX1, PRDM6, LYL1, HOXD12, POU6F2, PAX6, GLIS2, FLI1, SOX2, ETS1, DLX6, SPI1, BHLHE41, ZFP64, TP63, GRHL2, CEBPG, IRF7, DMRT1, SIX1, NFE2L2
Column: 41598_2022_20232_MOESM7_ESM.xlsx-Supplemental_file_6_global_leve-Unnamed_3
Caption: master regulator TFs at the global and community levels are listed in Supplementary Tables **S6**  Supplementary Information 7

Genes (15): LYL1, PAX6, NFE2L2, GLIS2, OTX1, IRF7, TP63, ELK3, POU6F2, DMRT1, PITX1, CEBPG, BHLHE41, GRHL2, SPI1
Column: 41598_2022_20232_MOESM7_ESM.xlsx-Supplemental_file_6_global_leve-Unnamed_5
Caption: master regulator TFs at the global and community levels are listed in Supplementary Tables **S6**  Supplementary Information 7

Genes (29): ZNF671, SNAI3, TP63, SPI1, ZNF331, SPDEF, BHLHE41, TFAP4, HOXD12, ZFP64, IRF4, HEYL, ZFP82, ZIK1, FLI1, SNAI1, VENTX, VDR, HIVEP3, FOXE1, KLF17, NEUROD2, NFE2L2, ZSCAN1, POU2F2, ETS1, ZBTB46, HIC1, SOX2
Column: 41598_2022_20232_MOESM8_ESM.xlsx-Supplemental_file_7_community_l-Unnamed_3
Caption: TFs at the global and community levels are listed in Supplementary Tables S6 and **S7**  Supplementary Information 8

Genes (14): SOX2, ETS1, BHLHE41, MEOX2, FLI1, ZNF331, NEUROD2, KLF6, NFE2L2, PRDM6, IRF7, TP63, HOXD12, ZFP64
Column: 41598_2022_20232_MOESM8_ESM.xlsx-Supplemental_file_7_community_l-Unnamed_4
Caption: TFs at the global and community levels are listed in Supplementary Tables S6 and **S7**  Supplementary Information 8

Paper: PMC9500023
